Paper: PMC11833666
Gene lists read by software from the paper's tables and supplementary files (Rummagene). Names were converted to human gene symbols, whatever the organism studied; row order is not kept.

Column: CAC2-45-167-s001.docx-1-Assay_Target
Genes (9): ABCA1, ACTA2, CCL2, CD68, LGALS3, MYH11, TAGLN, TPM1, VCAM1
